Gene lists read by software from the paper's tables and supplementary files (Rummagene). Names were converted to human gene symbols, whatever the organism studied; row order is not kept.

Genes (931): ABI2 ACBD3 ACLY ACP3 ACTB ACTG1 ACTN4 ACTR2 ADAT1 ADCY9 ADD1 ADD3 ADI1 AFDN AFTPH AGBL5 AHCYL1 AIMP1 AKAP12 AKR1A1 ALDH2 ALDH3A2 ALDH9A1 ALDOA ALDOB ALKBH7 ALOX15B ALPL AMD1 ANAPC11 ANAPC13 ANAPC16 ANKRD17 ANKRD28 ANKRD44 ANP32A ANP32B ANXA1 ANXA11 ANXA3 ANXA5 AP2S1 AP3D1 APRT AR ARCN1 ARF1 ARF4 ARFGAP3 ARHGAP5 ARID5B ARK2N ARL5A ARLN ARMC9 ARMCX3 ARMH4 ARPC1A ARPC2 ATF4 ATN1 ATOX1 ATP1B1 ATP5F1A ATP5F1B ATP5F1C ATP5F1E ATP5IF1 ATP5MC2 ATP5MC3 ATP5ME ATP5MG ATP5MJ ATP5MK ATP5PF ATP6V0E1 ATP6V1E1 ATP6V1G1 ATP6V1H B2M BAD BAG1 BASP1 BAZ1B BBLN BCAS3 BCCIP BCLAF1 BEX3 BICD2 BLVRB BMAL1 BNIP3 BNIP3L BPTF BRD2 BRD4 BRI3 BRK1 BSDC1 BTF3 BTG1 BZW1 C11orf58 C12orf57 C19orf53 C1orf122 C9orf78 CAB39L CALD1 CALM1 CAMK2N1 CANX CAP1 CAPN2 CAPNS1 CAPZB CARM1 CAT CAVIN1 CBS CBX3 CCAR1 CCDC186 CCDC6 CCNC CCNI CCT3 CD2AP CD63 CDC37 CDC42 CDC42EP5 CDK2AP2 CDV3 CEP70 CFAP36 CGNL1 CHCHD1 CHCHD10 CHCHD2 CHD2 CHD3 CHD6 CHLSN CHMP2A CHMP2B CHMP3 CHMP4B CHP1 CIB1 CIRBP CKB CLIC1 CLINT1 CLTA CMBL CMPK1 CNBP CNDP2 CNFN COA3 COA6 COBLL1 COL21A1 COMMD6 COMT COPE COPG1 COPRS COPS9 COPZ1 COTL1 COX16 COX17 COX20 COX4I1 COX5B COX6B1 COX6C COX7A2 COX7A2L COX7B COX7C COXFA4 CPNE4 CROCC CRYAB CSDE1 CSNK1A1 CST3 CSTB CTBP1 CTC1 CTDSP1 CTNNA1 CTNNB1 CTNND1 CYB5A CYCS DAP DAZAP2 DBI DCXR DDAH2 DDX17 DDX21 DDX46 DDX5 DDX6 DECR1 DEK DGKI DHRS2 DLD DNM2 DNPH1 DOCK6 DPP9 DPY30 DSTN DUS1L DUT DYNLL1 DYNLL2 DYNLRB1 DYNLT1 ECH1 ECHS1 ECI1 EDF1 EEF1A1 EEF1B2 EEF1D EEF2 EHF EIF2S2 EIF3A EIF3D EIF3E EIF3H EIF3I EIF3J EIF3K EIF3L EIF4A2 EIF4G2 EIF5B ELK4 ELL2 ELOB ENO1 ENSA EPB41L4B EPHX2 EPN1 ERCC1 ERGIC1 ERGIC3 ERH ERP29 ESD EWSR1 EZR FAAP20 FAM107B FAM114A1 FAM120A FAM162A FAM177A1 FAM32A FAT3 FAU FBL FBXO25 FBXO7 FBXO9 FBXW7 FIS1 FKBP3 FKBP5 FNBP1L FOXA1 FOXP1 FOXP2 FTCDNL1 FTH1 FTL FXYD3 G3BP2 GABARAPL1 GADD45GIP1 GALNT13 GAPDH GATA2 GATA3 GATD3 GATM GCC2 GCNT2 GDI1 GDI2 GHITM GJA1 GLIPR2 GLO1 GLUD1 GLUL GMPR GNAI2 GNAS GNB1 GNB2 GNB5 GNG4 GNG5 GNL3 GOLGA4 GOLPH3 GPD1L GPR160 GPX1 GPX3 GPX4 GREB1 GRHPR GRID2 GSPT1 GSR GSTP1 GTF2H5 GTF3C6 GUCD1 GUK1 H1-0 H1-10 H1-2 H2AC20 H2AC6 H2AJ H2BC12 H2BC21 H2BC5 H3-3B H4C3 H4C5 HADHB HDAC2 HDGF HDLBP HEBP2 HERPUD1 HES1 HES7 HGD HINT1 HINT2 HINT3 HIPK2 HIPK3 HMG20B HMGCS2 HMGN1 HMGN2 HMGN3 HNRNPA2B1 HNRNPK HNRNPM HNRNPR HNRNPU HOMER2 HOXB13 HP1BP3 HPD HSBP1 HSD17B4 HSP90AA1 HSP90AB1 HSPA1A HSPA8 HSPB1 HSPD1 IDH1 IDS IFT57 IGBP1 ILF3 IQSEC2 ISCU JTB JUN JUND JUP KCTD2 KDELR1 KHSRP KIAA1191 KIF1C KIF22 KIF5B KLK2 KLK3 KLK4 KMT2E KRCC1 KRT10 KRT19 KRT7 LAMTOR4 LARP1 LCP1 LDHB LGALS3 LINS1 LITAF LPP LRRC43 LRRFIP1 LSM3 LSM4 LTAP1 LUC7L3 LYPLA1 MAF MAGED2 MAN1A2 MAP1LC3B MAP2K2 MAP3K13 MARCKS MARCKSL1 MATR3 MCCC2 MCL1 MDH2 MEAF6 MESP1 METAP2 METTL9 MGST1 MGST3 MIMS2 MIOX MKNK2 MLF2 MLPH MMAB MORF4L2 MPC1 MPC2 MRFAP1 MRFAP1L1 MROH8 MRPL33 MRPL36 MRPL41 MRPL51 MRPL52 MRPS15 MRPS21 MRPS34 MRPS35 MSI2 MSMB MSN MT1E MT1F MT1G MT1H MT2A MTCH1 MTHFS MTPAP MXD4 MYL12A MYL12B MYL6 MYO10 MYO1C MYO6 MZT2A MZT2B NAA38 NACA NAP1L1 NAP1L4 NARS1 NBL1 NCAPD3 NCOA4 NCOR1 NDEL1 NDRG1 NDRG2 NDRG3 NDUFA1 NDUFA12 NDUFA2 NDUFA3 NDUFA5 NDUFA6 NDUFAB1 NDUFAF3 NDUFAF8 NDUFB1 NDUFB10 NDUFB11 NDUFB2 NDUFB3 NDUFB4 NDUFB5 NDUFB7 NDUFC1 NDUFS5 NDUFS6 NDUFS8 NDUFV1 NEDD4L NEFH NEMF NET1 NFE2L2 NFIA NFIB NFIC NFIX NHERF1 NHERF2 NHSL3 NIBAN1 NIBAN2 NINL NKX3-1 NME4 NMT1 NONO NOP10 NOP53 NPDC1 NPY NSA2 NSD3 NSMCE1 NUCB2 NUCKS1 NUCLEOLIN NUMA1 NUPR1 NUTF2 OAZ1 ODC1 OGA OST4 PABPC1 PABPC4 PAIP2 PAK1IP1 PARK7 PARVB PCBD1 PCBP1 PCBP2 PCLO PCMTD1 PCNP PDLIM5 PDXDC1 PDZK1IP1 PEBP1 PFDN5 PFN1 PGK1 PHGDH PID1 PIK3AP1 PKM PLA2G2A PLEKHB2 PM20D2 PMEPA1 PNRC1 POLR2E POLR2J POLR2L POM121L2 POMP PPCS PPDPF PPEF2 PPM1K PPP1CB PPP1R12A PPP1R1B PPP1R7 PPP3CA PRAC1 PRDX1 PRDX3 PRDX5 PRDX6 PRKAR1A PRMT2 PRRC2C PSCA PSMA4 PSMA7 PSMB1 PSMB4 PSMB6 PSMB7 PSMC5 PSMD8 PSME1 PSME2 PTMA PTMS PTOV1 PTPA PURA R3HDM2 RAB10 RAB11A RAB11FIP1 RAB13 RAB18 RAB1A RAB25 RAB27A RAB29 RAB2A RAB3B RAB4A RAB7A RABL6 RAC1 RACK1 RAD21 RALB RALBP1 RASSF8 RBM19 RBM23 RBM3 RBM39 RBM47 RBMX RBX1 RCAN3 RERE REXO2 RHOA RHOC RIDA RIMS1 RNF10 RNF11 RNF141 RNF181 RNF7 ROMO1 RPL10 RPL10A RPL11 RPL12 RPL13 RPL13A RPL14 RPL17 RPL18 RPL19 RPL22 RPL23 RPL23A RPL24 RPL27 RPL27A RPL28 RPL29 RPL3 RPL30 RPL31 RPL34 RPL35 RPL36 RPL36AL RPL37 RPL37A RPL38 RPL39 RPL4 RPL41 RPL5 RPL6 RPL7A RPL8 RPL9 RPLP0 RPLP1 RPLP2 RPS11 RPS12 RPS13 RPS14 RPS15 RPS15A RPS16 RPS18 RPS19 RPS19BP1 RPS2 RPS20 RPS21 RPS23 RPS24 RPS25 RPS27 RPS27A RPS27L RPS28 RPS29 RPS3 RPS3A RPS5 RPS6 RPS7 RPS8 RPS9 RPSA RRAGD RSL1D1 RTN4 RTRAF RWDD1 S100A10 S100A6 S100A8 S100A9 S100P SAFB2 SAP18 SARAF SAT1 SCAND1 SCAND3 SCOC SCP2 SEC11A SEC11C SEC22B SEC31A SEC61B SEC61G SELENOK SELENOW SERBP1 SERP1 SERPINB6 SETD7 SF1 SF3B2 SF3B5 SFN SFPQ SHOC2 SKP1 SLAIN2 SLC25A1 SLC25A23 SLC25A3 SLC25A37 SLC25A39 SLC25A4 SLC25A5 SLC25A6 SLC2A4RG SLC45A3 SLC47A1 SLC67A2 SLIRP SLK SLU7 SMARCA5 SMARCC1 SMCO4 SMDT1 SMIM24 SMS SND1 SNRNP27 SNRPD2 SNRPD3 SNRPE SOD1 SORBS3 SORCS2 SORD SPAG9 SPDEF SPINK1 SPOP SPRR3 SQSTM1 SRP14 SRP72 SRP9 SRRM1 SRSF11 SRSF9 SSR2 SSR4 SSU72 ST13 STAT3 STEAP2 STK39 STRAP SUB1 SUCLG1 SUMO3 SVIP SYAP1 SYNCRIP SYTL1 SYTL4 TACC2 TAF13 TAF7 TALDO1 TAOK3 TAX1BP1 TBCA TBL1XR1 TBX3 TCEA3 TCEAL4 TCEAL9 TCTA TDP2 TFG TGM4 THOC2 THOP1 THRAP3 TIMM13 TIMM8B TLE5 TMBIM6 TMC7 TMEM134 TMEM14C TMEM219 TMEM230 TMEM258 TMPRSS2 TOMM20 TOMM7 TOPBP1 TPD52 TPI1 TPM1 TPM4 TPT1 TRIM2 TRIM28 TRIM44 TRIR TSC22D1 TSC22D3 TSPAN8 TSPO TSTD3P TTC1 TTC3 TULP4 TXN TXNDC17 TXNIP TXNL4A U2AF1 UAP1 UBA1 UBA52 UBB UBC UBE2D3 UBE2M UBE2Q2 UBE2R2 UBL5 UBXN1 UBXN4 UBXN7 UFM1 UNC45B UQCR10 UQCRB UQCRH UQCRQ URI1 USF2 UXT VAC14 VAMP8 VAPA VCP VDAC1 VGLL3 VIM VPS28 WAC WASF2 WBP2 XRCC5 YWHAB YWHAE YWHAG YWHAZ ZC3H11A ZC3H18 ZC3H6 ZFAND3 ZFX ZG16B ZKSCAN1 ZMAT2 ZMYND11 ZNF24 ZNF358 ZNF827 ZNF91 ZNHIT1
Column: 13062_2024_467_MOESM3_ESM.xls-results-Unnamed_3

Genes (931): ABI2 ACBD3 ACLY ACP3 ACTB ACTG1 ACTN4 ACTR2 ADAT1 ADCY9 ADD1 ADD3 ADI1 AFDN AFTPH AGBL5 AHCYL1 AIMP1 AKAP12 AKR1A1 ALDH2 ALDH3A2 ALDH9A1 ALDOA ALDOB ALKBH7 ALOX15B ALPL AMD1 ANAPC11 ANAPC13 ANAPC16 ANKRD17 ANKRD28 ANKRD44 ANP32A ANP32B ANXA1 ANXA11 ANXA3 ANXA5 AP2S1 AP3D1 APRT AR ARCN1 ARF1 ARF4 ARFGAP3 ARHGAP5 ARID5B ARK2N ARL5A ARLN ARMC9 ARMCX3 ARMH4 ARPC1A ARPC2 ATF4 ATN1 ATOX1 ATP1B1 ATP5F1A ATP5F1B ATP5F1C ATP5F1E ATP5IF1 ATP5MC2 ATP5MC3 ATP5ME ATP5MG ATP5MJ ATP5MK ATP5PF ATP6V0E1 ATP6V1E1 ATP6V1G1 ATP6V1H B2M BAD BAG1 BASP1 BAZ1B BBLN BCAS3 BCCIP BCLAF1 BEX3 BICD2 BLVRB BMAL1 BNIP3 BNIP3L BPTF BRD2 BRD4 BRI3 BRK1 BSDC1 BTF3 BTG1 BZW1 C11orf58 C12orf57 C19orf53 C1orf122 C9orf78 CAB39L CALD1 CALM1 CAMK2N1 CANX CAP1 CAPN2 CAPNS1 CAPZB CARM1 CAT CAVIN1 CBS CBX3 CCAR1 CCDC186 CCDC6 CCNC CCNI CCT3 CD2AP CD63 CDC37 CDC42 CDC42EP5 CDK2AP2 CDV3 CENPX CEP70 CFAP36 CGNL1 CHCHD1 CHCHD10 CHCHD2 CHD2 CHD3 CHD6 CHLSN CHMP2A CHMP2B CHMP3 CHMP4B CHP1 CIB1 CIRBP CKB CLIC1 CLINT1 CLTA CMBL CMPK1 CNBP CNDP2 CNFN COA3 COA6 COBLL1 COL21A1 COMMD6 COMT COPE COPG1 COPRS COPS9 COPZ1 COTL1 COX16 COX17 COX20 COX4I1 COX5B COX6B1 COX6C COX7A2 COX7A2L COX7B COX7C COXFA4 CPNE4 CROCC CRYAB CRYBG1 CSDE1 CSNK1A1 CST3 CSTB CTBP1 CTC1 CTDSP1 CTNNA1 CTNNB1 CTNND1 CYB5A CYCS DAP DAZAP2 DBI DCXR DDAH2 DDX17 DDX21 DDX46 DDX5 DDX6 DECR1 DEK DGKI DHRS2 DLD DNM2 DNPH1 DOCK6 DPP9 DPY30 DSTN DUS1L DUT DYNLL1 DYNLL2 DYNLRB1 DYNLT1 ECH1 ECHS1 ECI1 EDF1 EEF1A1 EEF1B2 EEF1D EEF2 EHF EIF2S2 EIF3A EIF3D EIF3E EIF3H EIF3I EIF3J EIF3K EIF3L EIF4A2 EIF4G2 EIF5B ELK4 ELL2 ELOB ENO1 ENSA EPB41L4B EPHX2 EPN1 ERCC1 ERGIC1 ERGIC3 ERH ERP29 ESD EWSR1 EZR FAAP20 FAM107B FAM114A1 FAM120A FAM162A FAM177A1 FAM32A FAT3 FAU FBL FBXO25 FBXO7 FBXO9 FBXW7 FIS1 FKBP3 FKBP5 FNBP1L FOXA1 FOXP1 FOXP2 FTCDNL1 FTH1 FTL FXYD3 G3BP2 GABARAPL1 GADD45GIP1 GALNT13 GAPDH GATA2 GATA3 GATD3 GATM GCC2 GCNT2 GDI1 GDI2 GHITM GJA1 GLIPR2 GLO1 GLUD1 GLUL GMPR GNAI2 GNAS GNB1 GNB2 GNB5 GNG4 GNG5 GNL3 GOLGA4 GOLPH3 GPD1L GPR160 GPX1 GPX3 GPX4 GREB1 GRHPR GRID2 GSPT1 GSR GSTP1 GTF2H5 GTF3C6 GUCD1 GUK1 H1-0 H1-10 H1-2 H2AC20 H2AC6 H2AJ H2BC12 H2BC21 H2BC4 H2BC5 H3-3B H4C3 HADHB HDAC2 HDGF HDLBP HEBP2 HERPUD1 HES1 HES7 HGD HINT1 HINT2 HINT3 HIPK2 HIPK3 HMG20B HMGCS2 HMGN1 HMGN2 HMGN3 HNRNPA2B1 HNRNPK HNRNPM HNRNPR HNRNPU HOMER2 HOXB13 HP1BP3 HPD HSBP1 HSD17B4 HSP90AA1 HSP90AB1 HSPA1A HSPA8 HSPB1 HSPD1 IDH1 IDS IFT57 IGBP1 ILF3 IQSEC2 ISCU JPT2 JTB JUN JUND JUP KCTD2 KDELR1 KHSRP KIAA1191 KIF1C KIF22 KIF5B KLK2 KLK3 KLK4 KMT2E KRCC1 KRT10 KRT19 KRT7 LAMTOR4 LARP1 LCP1 LDHB LGALS3 LINS1 LITAF LPP LRRC43 LRRFIP1 LSM3 LSM4 LTAP1 LUC7L3 LYPLA1 MAF MAGED2 MAN1A2 MAP1LC3B MAP2K2 MAP3K13 MARCKSL1 MATR3 MCCC2 MCL1 MDH2 MEAF6 MESP1 METAP2 METTL9 MGST1 MGST3 MIMS2 MIOX MKNK2 MLF2 MLPH MMAB MORF4L2 MPC1 MPC2 MRFAP1 MRFAP1L1 MROH8 MRPL33 MRPL36 MRPL41 MRPL51 MRPL52 MRPS15 MRPS34 MRPS35 MSI2 MSN MT1E MT1F MT1G MT1H MT2A MTCH1 MTHFS MTPAP MXD4 MYL12A MYL12B MYL6 MYO10 MYO1C MYO6 MZT2A MZT2B NAA38 NACA NAP1L1 NAP1L4 NARS1 NCAPD3 NCOR1 NDEL1 NDRG1 NDRG2 NDRG3 NDUFA1 NDUFA12 NDUFA2 NDUFA3 NDUFA5 NDUFA6 NDUFAB1 NDUFAF3 NDUFAF8 NDUFB1 NDUFB10 NDUFB11 NDUFB2 NDUFB3 NDUFB4 NDUFB5 NDUFB7 NDUFC1 NDUFS5 NDUFS6 NDUFS8 NDUFV1 NEDD4L NEFH NEMF NET1 NFE2L2 NFIA NFIB NFIC NFIX NHERF1 NHERF2 NHSL3 NIBAN1 NIBAN2 NINL NKX3-1 NME4 NMT1 NONO NOP10 NOP53 NPDC1 NPY NSA2 NSD3 NSMCE1 NUCB2 NUCKS1 NUCLEOLIN NUMA1 NUPR1 NUTF2 OAZ1 ODC1 OGA OST4 PABPC1 PABPC4 PAIP2 PAK1IP1 PALS2 PARK7 PARVB PCBD1 PCBP1 PCBP2 PCLO PCMTD1 PCNP PDLIM5 PDXDC1 PDZK1IP1 PEBP1 PFDN5 PFN1 PGK1 PHGDH PID1 PIK3AP1 PKM PLA2G2A PLEKHB2 PM20D2 PMEPA1 PNRC1 POLR2E POLR2J POLR2L POM121L2 POMP PPCS PPDPF PPEF2 PPM1K PPP1CB PPP1R12A PPP1R1B PPP1R7 PPP3CA PRAC1 PRDX1 PRDX3 PRDX5 PRDX6 PRKAR1A PRMT2 PRRC2C PSCA PSMA4 PSMA7 PSMB1 PSMB4 PSMB6 PSMB7 PSMC5 PSMD8 PSME1 PSME2 PTMA PTMS PTOV1 PTPA PURA QARS1 R3HDM2 RAB10 RAB11A RAB11FIP1 RAB13 RAB18 RAB1A RAB25 RAB27A RAB29 RAB2A RAB3B RAB4A RAB7A RABL6 RAC1 RACK1 RAD21 RALB RALBP1 RASSF8 RBM19 RBM23 RBM3 RBM39 RBM47 RBMX RBX1 RCAN3 RERE REXO2 RHOA RHOC RIDA RIMS1 RNF10 RNF11 RNF141 RNF181 RNF7 ROMO1 RPL10 RPL10A RPL11 RPL12 RPL13 RPL13A RPL14 RPL17 RPL18 RPL19 RPL22 RPL23 RPL23A RPL24 RPL27 RPL27A RPL28 RPL29 RPL3 RPL30 RPL31 RPL34 RPL35 RPL36 RPL36AL RPL37 RPL37A RPL38 RPL39 RPL4 RPL41 RPL5 RPL6 RPL7A RPL8 RPL9 RPLP0 RPLP1 RPLP2 RPS11 RPS12 RPS13 RPS14 RPS15 RPS15A RPS16 RPS18 RPS19 RPS19BP1 RPS2 RPS20 RPS21 RPS23 RPS24 RPS25 RPS27 RPS27A RPS27L RPS28 RPS29 RPS3 RPS3A RPS5 RPS6 RPS7 RPS8 RPS9 RPSA RRAGD RSL1D1 RTN4 RTRAF RWDD1 S100A10 S100A6 S100A8 S100A9 S100P SAFB2 SAP18 SARAF SAT1 SCAND1 SCAND3 SCOC SCP2 SEC11A SEC11C SEC31A SEC61B SEC61G SELENOK SELENOW SEM1 SEPTIN2 SERBP1 SERP1 SERPINB6 SETD7 SF1 SF3B2 SF3B5 SFN SFPQ SHOC2 SKP1 SLAIN2 SLC25A1 SLC25A23 SLC25A3 SLC25A37 SLC25A39 SLC25A4 SLC25A5 SLC25A6 SLC2A4RG SLC45A3 SLC47A1 SLC67A2 SLIRP SLK SLU7 SMARCA5 SMARCC1 SMCO4 SMDT1 SMIM24 SMIM31 SMS SND1 SNRNP27 SNRPD2 SNRPD3 SNRPE SOD1 SORBS3 SORCS2 SORD SPAG9 SPDEF SPINK1 SPOP SPRR3 SQSTM1 SRP14 SRP72 SRP9 SRRM1 SRSF11 SRSF9 SSR2 SSR4 SSU72 ST13 STAT3 STEAP2 STK39 STRAP SUB1 SUCLG1 SUMO3 SVIP SYAP1 SYNCRIP SYTL1 SYTL4 TACC2 TAF13 TAF7 TALDO1 TAOK3 TAX1BP1 TBCA TBL1XR1 TBX3 TCEA3 TCEAL4 TCEAL9 TCTA TDP2 TFG TGM4 THOC2 THOP1 THRAP3 TIMM13 TIMM8B TLE5 TMBIM6 TMC7 TMEM134 TMEM14C TMEM219 TMEM230 TMEM258 TMPRSS2 TOMM20 TOMM7 TOPBP1 TPD52 TPI1 TPM1 TPM4 TPT1 TRIM2 TRIM28 TRIM44 TRIR TSC22D1 TSC22D3 TSPAN8 TSPO TTC1 TTC3 TULP4 TXN TXNDC17 TXNL4A U2AF1 UAP1 UBA1 UBA52 UBB UBC UBE2D3 UBE2M UBE2Q2 UBE2R2 UBL5 UBXN1 UBXN4 UBXN7 UFM1 UNC45B UQCR10 UQCRB UQCRH UQCRQ URI1 USF2 UXT VAC14 VAMP8 VAPA VCP VDAC1 VGLL3 VIM VPS28 WAC WASF2 WBP2 XRCC5 YWHAB YWHAE YWHAG YWHAZ ZC3H11A ZC3H18 ZC3H6 ZFAND3 ZFX ZG16B ZKSCAN1 ZMAT2 ZMYND11 ZNF24 ZNF358 ZNF827 ZNF91 ZNHIT1
Column: 13062_2024_467_MOESM3_ESM.xls-results-Unnamed_4

Paper: PMC11089706
